Gene lists read by software from the paper's tables and supplementary files (Rummagene). Names were converted to human gene symbols, whatever the organism studied; row order is not kept.

Genes (11): NOTCH1, PCOLCE2, DZIP1L, OR13C8, GAL3ST1, SF3A1, IGSF10, TAS2R7, SEC16A, TRIOBP, EPB41L4B
Column: 12863_2016_Article_351.nxml--Gene
Caption: pathogenic effect, and variants with a frequency less than the Swedish controls. After this, **3**  Thirty-six mutations in the twelve genes that can be found in 98 CRC casesDZIP1LPCOLCE2IGSF10OR13C8EPB41L4BSEC16ANOTCH1TAS2R7SF3A1GAL3ST1TRIOBP

Paper: PMC4752738
